Source: Rummagene, which extracts columns of genes from supplementary tables. Genes are given as human symbols even where the study used another organism, and not in the table's order.

Genes (7): CAMK2A P2RX3 PRRT2 IL18 CAMK2B IL6 PTGS2
Column: Supplementaryfile1.docx-0-Gene

Paper: PMC12185462
